Paper: PMC3378448 (part 2 of 2)
Gene lists read by software from the paper's tables and supplementary files (Rummagene). Names were converted to human gene symbols, whatever the organism studied; row order is not kept.

Column: 1741-7015-10-39-S2.XLSX-Complete-Unnamed_2
Genes (160): SENP5 IHH HOXB8 HOXB9 FUT3 LEFTY1 GRM8 LIPH TSPAN1 MLXIPL DNMT3A CORIN H3C10 GOLIM4 MUC13 GMDS PROM2 APOBEC1 NOS2 CEACAM1 GCNT3 GPR15LG EDAR ST14 MISP TNFRSF10B PPP1R14D PIGR MUC12 PTPRH HKDC1 CLCA4 ADAMTS13 XKR9 CMTM8 SLC5A1 SLC44A3 IL22RA1 CEACAM6 SLC67A1 DPEP1 OVOL2 TMEM92 MYO1A FOXA3 SLC6A20 REG4 CDX1 POF1B A2ML1 FAM3D DAPK2 KCNH8 CLRN3 CEACAM5 POU2F3 OR2A4 FXYD3 MUC5B HAVCR1 ERN2 VIL1 AXIN2 CLDN2 TMC5 ANO9 KRT37 LRP4 TMPRSS4 MUC3B R3HDML SIM2 MNX1 MST1R MUC4 FCGBP RAB20 TRIM7 SATB2 BCL2L15 MUC17 KRT32 SLC26A3 B3GNT3 SLC9A2 MUC2 RNF43 CLDN3 GUCY2C IL36R COL8A2 MT1A FREM2 FERMT1 EPHB3 ZNF564 MEP1A ATXN7 PLEKHG6 TPSG1 LGALS4 AKR7A3 MUC3A REN CST1 PKP2 CDX2 BTNL8 RSPO1 OLFM4 CEACAM7 CLCA1 ASCL2 SZT2 HEPH CCL20 TRIM31 WNK4 GPA33 HNF4A MYO7B SLC35E2B KRT20 METTL27 SLC12A2 RNF186 FANCB CDHR5 BAIAP2L2 ANXA13 TFF3 AQP8 SLC17A4 KCNQ1 HOXB6 TRPM5 ETV3 GPR35 CYP2S1 IL36G USH1C MYH14 ARHGAP25 ZG16 BMP4 EVX1 CDH17 TMEM54 GPX2 TMPRSS3 DUOX2 PLPP2 TRIM15 CFTR TMEM45B DMBT1 STEAP2 SGK2 PSEN1 HOXA9

Column: 1741-7015-10-39-S2.XLSX-Complete-Unnamed_3
Genes (25): KRT20 TRPM5 DLEU7 SHH APOBEC1 XKR9 MT1A CDH17 GUCY2C CIMIP2C GPR35 PRB2 ANGPTL6 PF4 HNF4A MUC12 H3C10 PIGR CIMAP1D CLCA1 CFTR KRT37 MUC2 NOX1 USP27X

Column: 1741-7015-10-39-S2.XLSX-Complete-Unnamed_4
Genes (22): CYP1A2 ASGR2 F2 HPX MAT1A MUC12 SPP2 SERPINA7 CFHR4 CYP2E1 GNPNAT1 APOA2 A1BG AHSG F9 SERPINC1 FGA TMPRSS2 ADH1A PGLYRP2 F12 INSL5

Column: 1741-7015-10-39-S2.XLSX-Complete-Unnamed_6
Genes (38): SFTPA2 MS4A15 KCNS3 SOX7 PRELP CYP1A1 LTC4S EMP2 HYAL2 SFTPB MFAP4 MSLN NPR1 ACP5 CLDN5 ADAMTS8 RAMP3 GGTLC1 ABCA3 FMO2 ABCG1 GGTLC3 UPK3B LOC102724197 SFTPD TPSAB1 MAP3K6 GGTLC2 FIBIN TMEM100 IRX5 SCGB1A1 CYP4B1 MARCO GGT1 CAPS GPRC5A VIPR1

Column: 1741-7015-10-39-S2.XLSX-Complete-Unnamed_7
Genes (78): RIN3 ATP11A C16orf89 ADCK2 TMEM100 CCM2L AVPI1 DMRT2 HIGD1B TLE6 EVA1C ARL8A TMEM125 SNTN KCTD14 ZBTB40 WWC3 RBM20 SLC46A2 IRX5 TMEM163 SPTSSA MEGF8 MS4A8 MFAP4 TMC5 IRX3 DDRGK1 SLC15A3 MRPL14 LURAP1L MS4A15 AGR3 NDUFC2-KCTD14 FAM217B NWD1 TOX2 TLCD1 TBC1D2 PGLS DEPP1 MID1IP1 CYTL1 ZCCHC3 TMEM108 CLEC10A CIMIP1 FAM174B MICALL2 ANKRD29 PHF21B GGTLC1 SQOR FAM216B GRAMD4 KANK2 TMEM218 NBEAL2 BRMS1L BPIFB1 VMO1 KLHL36 CRTAC1 SLAMF8 C1orf116 RTN4RL1 WDR38 SOWAHD GTPBP6 GPN2 ARB2A PLAC9 LMCD1 MIER2 ESYT3 SEC14L1 MDGA1 TXNDC11

Column: 1741-7015-10-39-S2.XLSX-Complete-Unnamed_8
Genes (378): CASP8 ZMYND11 NNT RANBP17 RBM6 TTC16 RWDD1 BNIP3L CLDN3 PON2 SFTPC SOD2 MECP2 CDK9 STAT3 PISD RBFA TRPM8 PDIA5 TAF10 ATP6V1H ANXA3 SRSF6 AFAP1L1 CCL2 MCM4 ARHGAP33 SGSH PARN MYOM2 ZC3H18 EMD POR MST1R UBTF FGL2 THRAP3 LUC7L3 NUP43 CCDC171 CTSD FLNA PPP1R13B SERPINA3 RELA MRPS22 COPS5 PLXNA1 ECHS1 PRCC ACADS PDIA4 SMU1 MAP3K8 COL21A1 SELENBP1 FLII MMP9 ANXA4 PYCARD MTO1 S100A4 RAD21 RPS6KA6 MAPK1 TST ZNF24 NBN FGR OXSR1 PPP4R3B PSEN1 SASH1 CDKL3 ZWINT CLYBL MEF2D ALPK2 ERCC1 TDRD1 AOC3 SAFB CANX YES1 CDH1 SERINC1 SIM1 ENTREP2 TXNRD2 ERP29 PITRM1 BCAP31 RAMAC YWHAG CFAP54 CTAGE8 CFAP36 MED12 ZFP91 NCAPG MARCHF10 TOP1MT CAMSAP1 CSKMT PPM1K ERAL1 SCAF4 PTPN22 AP4B1 BRDT TAGLN MAMDC2 TLR5 CLCC1 NFKB1 CREB1 MARCHF7 SUN1 MAX ALCAM MTA2 SORT1 TKTL1 VCP DRC8 TXNRD1 TRIM21 DPP7 PRMT3 ALDH4A1 MRE11 SLC1A1 RCCD1 DDR1 YWHAE AKT1 XPO5 TAF1 RRBP1 PPP1R8 CMTM2 SOX11 NPM1 ANXA6 SUMF2 TRMT61B MSTN TAF5 CTSB CPT2 SMARCC1 C1GALT1 SLIT2 MLF2 VIM SP100 SDC3 ARHGEF11 SMCR8 RAD50 UROD SCARB2 CTAGE4 CHAMP1 ME2 TERF2 ACAT1 RAD17 RPAP3 XRCC5 CLCN2 SPTLC1 SMARCC2 SYNRG TUBB NAB2 NUMA1 ADO DECR1 DCUN1D4 TMPO POGZ FASN UQCRC1 PDS5B B2M PECR CHUK PREB BRF2 CBX3 PPID LRRC7 CD55 FER CEP350 TXN2 SPTBN1 MYC TXNIP TYROBP RPS6KA3 MRPL40 DARS2 STOML3 NUCLEOLIN UBE2U SDCBP FBP1 PZP BLZF1 RPA2 ACTL9 NPFFR2 SPTAN1 CWF19L1 FBXO7 TUBA4A OS9 MET SPMIP3 NCF2 MRPL38 XRCC1 CDKN1B S100A6 STEEP1 MCF2L2 SNW1 MIA2 PDE3B TARDBP RRM2B SERPINH1 WDR83 PPA1 RAP1GAP PA2G4 BAX XYLB TACC1 MDM2 STAM2 MDH2 RSPO2 DNMT3A PSME3 S100A10 OGDH NR5A2 PCDHA3 NTRK2 UGGT1 FEN1 NECTIN1 AHDC1 AQP4 CTBP2 SAR1A VASP CDR2 CKS1B CTSO TCF12 NR4A2 RPS6KB2 LZTS1 TNK2 EPB41L2 YARS1 REXO1 SGSM2 OTUD6B CCN2 MEIS2 ANGPT1 LTBP1 DIPK1A TOMM20 B4GALT1 USP10 RXRA CTSS SERAC1 CTIF MTDH DIAPH2 RNF157 HPSE TXNDC11 TLN1 DUS3L SVIL ANXA1 SAXO6 KYAT1 CTBS C1orf116 ALYREF SMARCB1 TP53RK MATR3 PKM RPL10 PTPDC1 CFLAR MAPK4 KMT2A CHAF1B WASL ACCS RNF17 SSB PDIA3 NFKBIE PCDHB16 SGK1 XYLT1 CDC42EP4 PCNX4 NSD3 PKD2 SCAMP2 FKBP5 TPGS2 ARHGEF10L DNAH8 DAZAP1 ZCCHC8 PRPF8 AHR SIRT1 ATP5F1B ATP6V1E1 SCEL MRPS10 CHRD SLC6A3 CTAGE9 POLR2F TTC4 DLEC1 ELMOD1 OAS1 ARHGDIA PLD3 PSAP SF3A1 PRKCD TOR1B YKT6 APOBR DSG2 LSP1 EPHB3 PPAN CYB5R1 SLC25A10 PTGER4 TCF4 LRPAP1 CHRM2 P4HA1 SYVN1 ABCC4 AIRIM AK1 TAF4 SYK PLA2G15 MSN ECE1 NR3C1 URGCP CA2 CKAP5 RAB9A PHYH

Column: 1741-7015-10-39-S2.XLSX-Complete-Unnamed_9
Genes (92): AGR3 HSPB9 MRC1 CNMD LAMP3 SLC35D3 CSF2 DNASE2B CACNG2 ZNF709 GPR84 NHLH1 TDRD5 SFTPC SPAG17 INSM1 TBX1 ADAMTS18 KIRREL2 BRI3 TBX5 GLP2R GPR4 FMO2 CFC1 BPIFA1 DAZ1 MS4A8 SIX1 SFTPD IRX6 NR0B1 SCTR ASCL1 KCNA4 IRX5 SFTPB QSOX1 MCEMP1 ZNF467 SCGB3A2 PPP1R17 CAMK2N2 FOXA2 ATP8A2 H1-10 TRH AKR1B10 FGF14 CAPSL DNAH12 CCDC17 ADAMTS8 SOX1 AKR1C2 ZFPM1 XKR7 TSC22D1 FGF18 CCL19 AGER PLEKHS1 PBX4 DBT SEC14L3 OTP ZNF564 ADH7 SCGB3A1 TPH1 CYP4B1 RASGEF1B INMT CXCL5 MEIS3 NAPSA CHST6 ASB4 DAZ4 SH2D1A TBXT GABRR1 SCGB1A1 CCL18 GRP NKX2-1 WNT9A HTR3A RIMKLA DRD2 POPDC1 HDGFL3

Column: 1741-7015-10-39-S2.XLSX-Complete-Unnamed_11
Genes (78): WDR38 CFLAR TMEM100 SFTPA2 CPB2 MUC1 WARS1 LRRK2 NDNF CCDC17 CYP1A1 RNF145 RTKN2 CAV2 UPK3B SNTN FGFR4 LPCAT1 SLC34A2 ITLN1 CA4 ABCA3 TBX4 FLRT3 CDH5 SLC46A2 UNC13B ADGRF5 SFTPB PGC SLC39A8 CXCL16 HYAL2 LRRC36 ALOX5 MYO1B CACNA2D2 CD55 MYH10 VEPH1 EMP2 NPC2 GLIPR2 AGER EGFL7 DENND3 IFT57 SLCO2A1 DRAM1 RAB11FIP1 SUSD2 SFTPD C1orf116 ICAM1 TREM1 CLDN18 MUC5AC FCN3 CIMIP1 FAM162B OLR1 SCGB1A1 SLC6A14 NEDD9 APLP2 SNX25 SCGB3A1 TLR8 MCEMP1 DLC1 LAMP3 SCGB3A2 LTA4H DPEP2 MBIP ALDH3B1 FGG IL7R

Column: 1741-7015-10-39-S2.XLSX-Complete-Unnamed_13
Genes (29): CELA3B KLK1 CPA2 SEL1L KCNJ8 PNLIP GP2 CELA2B WDR38 CTRC AQP8 CTRB1 DKK4 CLPS PNLIPRP2 FRAS1 CTRB2 SYCN SERPINI2 ERP27 CEL PRSS1 CTRL PLA2G1B CPB1 CELA3A ISLR2 PDIA2 CPA1

Column: 1741-7015-10-39-S2.XLSX-Complete-Unnamed_14
Genes (47): CATSPERB CTRB2 LUZP1 ERP27 TMEM51 SH3YL1 SERPINI2 KCNH6 UNC5CL B9D1 IRF2BP1 COMTD1 POC5 AGBL3 TMPRSS4 TMEM45B NUDT15 ARL14 TADA2B FAM174B FAM3B EPB41L4B PNLIPRP1 FBXL6 FKBP11 SHROOM4 DIP2B KIAA0408 PAIP2B ABLIM2 CELA2B MTCL3 CELA3A RASA4 PRR15L CUZD1 POC1B ZKSCAN1 RBPJL PPP1R1C SYCN ADAMTSL2 CCDC198 REG3G ZNF710 DISP2 ZMYM5

Column: 1741-7015-10-39-S2.XLSX-Complete-Unnamed_15
Genes (664): EIF4ENIF1 SLC27A4 ALG2 NSDHL CTAGE9 POLR2C EIF4G1 MAPK6 JAG2 NFATC4 SH2D4A KRT8 MARCHF10 PDCL WDR31 FZD10 FLNB PRUNE2 PPP4R3B CDH3 CKS1B SH3PXD2A CWF19L1 APBA1 CHEK2 IFT74 ABCF2 MAPK3 HSPA9 SCAMP2 CTIF SERPINB6 MDM2 GOLIM4 TOP1MT QRSL1 MRPS10 RPN1 STK36 NCAM1 MIF CALCOCO1 CHRM2 ARSA OSTN CCDC90B WASL TRIM22 RPL10 ADCK5 IL6ST SHC1 CDK7 FAM221A PPP5C RIOK3 CTAGE4 AOX1 FKBP5 MTHFD1 LRRC2 DENND6B UMPS H3-4 IGFBP7 P4HB TCF12 ZFPL1 AKT1 ATF2 KLK13 CDC5L HNRNPA2B1 ASB9 XRCC1 HEXIM1 NDUFV3 TTK MCPH1 CSTF3 ISY1 ACLY KRT7 SDC4 FKBP3 RBM5 MICU3 ATP2A3 ARSG CD2AP GOPC SEMA4D TTC33 ALDOA YOD1 PREB BRF2 GNAS CPT2 CHM CSPG4 PAX6 PRDX4 BLTP3B INS MED12 KIF5A GIGYF1 RBP4 CPA2 TNFAIP1 UBQLN2 TERF2 ADPRS SAMD3 TMEM87A CLDN7 YBEY MYO10 AREG PPWD1 LLGL1 NSUN4 NPM1 ALDH6A1 ARHGDIA GUCY1B1 EBAG9 HMGB1 OXSM ABCC4 ERP29 SERBP1 VBP1 CDH1 ATIC RAPH1 NUCB2 ATP6V1E1 CTNNB1 MEIOC CRELD2 INTS6 ZNF502 BACC1 ECH1 DELE1 POLR2F THSD1 MATR3 NDUFA8 RPS6KB2 UTRN SPINK1 PTPRM MCM4 LARP4 NUMA1 SMARCB1 PRKACB NDUFAF1 MAST3 TOM1L2 ADAMTS20 PRKAG2 PDS5B ZC3H15 IL13RA1 GHRL MRPS22 ARHGEF11 DLEC1 FBXL4 PCNX4 CHUK NR3C1 G3BP2 TAF5 ANXA6 MT1A KRT23 XPNPEP1 RAD23B STAM2 YARS1 UROD PBX1 RAD50 RPN2 EMD DARS1 CDR2 BAG1 PI4KB UQCRC1 OAS1 SERPINF2 PENK NFIA ZCCHC8 SSR1 GOLGB1 SLC1A1 CTSB MAGED2 PALD1 UBTF NOTCH1 ANKRD30A SAFB UBA1 DKC1 MRPL18 PCDHGA1 CHGB BTBD3 B3GAT1 MAP7 GAD2 PRSS1 MARCHF7 CDKN2A PAWR TDRD1 ERICH5 AS3MT MTA2 ZC3H18 TRIM5 SNW1 PCDHA3 PRCC GPATCH2 CDC42EP4 GRN RBM6 NBEA MKRN2 RSPO2 GAPDH IFT56 TAC1 SYVN1 APEX1 PBLD RAB23 ACTL9 TIMCC CCNT1 GALT TSLIG3B RINL FAM234B ENKD1 RABAC1 IL20RA SOX11 DENND4C CSF3 CA12 SOS1 PPP1R15A BBOF1 PECR LAMP1 GLOD4 DNAJC5 EIF4E CSTPP1 FOXP2 TP53BP1 EIF4EBP1 AKR1A1 SNRNP40 PON2 BYSL PPP1R8 PCLO MRAP MECP2 TAF10 LRBA SPAG5 MAP4 ACADS NUCLEOLIN RXRA CNTLN TOLLIP B2M CTBS GPR132 ITFG1 MAF MAPK1 RFFL RAB3B COBL CSTF2 BLVRB ARHGEF5 CKAP4 CTAGE8 ZSCAN29 LGALS2 BLZF1 BCLAF1 VCP PSME3 CALB2 FAM110B AKAP1 KRT18 EPRS1 PARN ARHGAP1 BAG4 CCDC190 ANKRD26 CHGA TAF4 POU5F1 KHDRBS3 KLK10 LMNA PPM1G CDH2 RBP1 DOCK3 ATP9A MAP3K8 DHX29 SUN1 PKHD1 MINDY1 HGS MAPKAP1 GSK3A GCLC YKT6 NECTIN1 CEP44 TELO2 TXN2 HNRNPH2 GNB4 AGA LIF EHBP1 AHDC1 STRADB RIOX2 PPP1R13B MDH2 HSPD1 GDA MAPK13 DUS3L IZUMO2 WTAP ATP1A1 TGOLN2 KIAA0753 GSAP WDR47 ERCC1 TST KARS1 GLCCI1 ZNF24 WIPF2 FAM120B PROCA1 CFLAR SCRN2 SUPT20H TAF1 UCHL1 HNRNPM TTI2 DCAF8 CLIP2 DNAH8 MSTN C1orf116 ZHX2 GABRA1 RAB9A REXO2 GCN1 ARHGEF10L PPP1CC GSTP1 KATNIP PDCD4 PASK ECE1 GRIPAP1 DPEP1 SPMIP3 LMLN OS9 RNF19A C1GALT1 CLU PSMB2 JUNB CUL4B TKT PA2G4 SAR1A XRCC5 AQP1 CREB3L1 HDLBP SP100 SF3A1 CSNK2B LRWD1 USF3 SERTAD2 LZTS1 COX4I1 RAMAC CDK11A PDIA3 ETFB WAPL APOBEC2 HEATR4 SRSF6 ZNF749 HSF1 CPZ SCAF4 ILDR1 PDGFB RBM8A ZNF276 SMC1A PKP1 GTF2E2 SENP2 SYP BMP2K TBC1D15 KCNJ5 ALPK2 TBC1D23 DHODH CDC27 APIP NOP58 HPSE GPR108 GP2 CHD1L AAGAB COPS5 ADARB2 GCK PSAP METTL25 FAM135B NMT1 EIF3A BCL2L13 HSP90B1 NAV3 VAMP1 DDX3Y BCAP31 STXBP1 STEEP1 DENND10 SSB EIF4G2 HTR2C DBT PRKCZ PRMT3 UFL1 TSTD2 CNTROB CYCS UHRF2 PDIA5 SUB1 SYTL4 ENAH PINK1 SAXO6 ZNF598 CCL2 KLHL38 ELP2 INTS11 MYO5B FGFR1OP2 MIA2 IFT81 ARPC2 MRPL45 NIBAN1 CHMP6 TRPC1 GSTK1 MRE11 ATP5F1B PDSS2 PPM1E MRPL38 IARS2 NME2 CLYBL DNMT3A KCNG1 ERGIC1 SLC9A5 ANXA3 NR5A2 PRPF4 LIMK1 THRAP3 RAP1GAP TUBA4A KRT19 HEMK1 PI15 RPA1 PIK3C2A SMARCC1 EIF5 RPS6KA3 E2F1 EIF3I TBC1D12 AKAP9 NF2 CGN CEP85L VASP HNRNPA1 IQGAP3 SMARCC2 TTC4 MTO1 ABAT AARS1 KTN1 GFOD2 FBXO7 AKAP7 CPA1 DFFA ALYREF SCGN UGGT1 ZFP91 PTPRN2 ATXN3 USP10 WDR37 RBL2 BNIP3 DGKH SAMD9 VAPB GGT6 FOXK1 ERLEC1 MYOM2 LRRC59 HNRNPK ARFGAP2 ZFC3H1 ACAT1 TACC1 LUC7L3 HNRNPH1 BAX PPA1 TERF2IP TMEM115 GGH SCARB2 SLC43A1 RAP1GAP2 CYB5R1 EXD2 ACADM SPTBN1 SLC38A10 NR4A2 NFIC RAD21 MEF2D DHX9 KLC4 PGM3 METTL24 CCDC186 FBXW7 HSPB1 GIMAP8 MEIS2 RPA2 TOMM20 CLDN4 SGSM2 CUL5 AIMP1 HTATIP2 SMCR8 SND1 TTR LURAP1 TTC7A SLC25A10 HDAC2 CLCC1 TRIM4 AFAP1L1 NCAPG COL21A1 GATA2 GPKOW EXOC2 PTP4A2 PTH1R PSAT1 CLDN3 CFAP74 HDAC1 CHAMP1 CDH5 PARP14 SST ECHS1 UBXN10 CHRM1 DDX3X MLF2 SV2A IMPDH2 CFAP298 HBS1L IL1R2 IQCJ-SCHIP1 PITRM1 P3H2 CHAF1B CRYZ SEC14L5 RACK1 VIP DDI2 EFCAB14 CAGE1 PDIA4 FGR RRBP1 PHGDH TARDBP

Column: 1741-7015-10-39-S2.XLSX-Complete-Unnamed_16
Genes (144): GIPR PLEKHG2 KLK1 INS SLC8A2 CLPS AMY2A SPINK1 PAK3 TMED6 SLC26A9 CDH22 C2CD4B CPE GAD2 CPA1 PRSS2 MUC5B SCG5 NPC1L1 PNLIPRP1 PDIA2 SERPINI2 CELA2A PAX6 IAPP UCN3 NPFF GCG EPCIP SLC16A12 CHST7 SERPINA4 CTSE KRTCAP3 GOLT1A MUCL3 CFTR CPB1 CFC1 INSM1 CRB3 CDC42EP4 CELF3 ARX ADCYAP1 C1QL1 MAFA GP2 BEX1 SYT5 PRSS3 PNLIP C10orf95 TUBD1 SYT16 PPY TMEM61 FBXO27 RSPH1 NTSR1 CEL CTRB1 ENTPD3 CIROZ MNX1 CUZD1 CTRC FAM24B PPP1R1A TRMT9B RABAC1 PPP1R36 ITGB6 PLEKHA8 PCBD1 TM4SF4 PDX1 G6PC2 SCGN NEUROD1 HSPB9 AMY1B SLC44A4 RGS9 CNIH2 PLCXD3 PCSK1N CEP15 FEV TIMM50 REG1A SCG2 KCNA5 RBP7 REG1B IL23A PTGDR2 TSEN2 ASB9 NID1 MUC5AC PNLIPRP2 SIM1 PLA2G1B CPA2 PCSK1 RBPJL APOBEC2 RFX6 PRSS1 REG3G TDRD9 SLC30A8 NDUFA8 ERO1B PCSK2 VWA1 CTRL TIGD1 EDN3 AMY1C SST SSBP1 ATG4D GPRIN2 DYRK1B ZNF565 ENTPD8 DAGLA TTR NKX2-2 SYCN NPTX2 CELA3B MAFB CELA3A CDK5R2 SFRP5 ABCC8 LY6D CHGB KCNK16 VGF

Column: 1741-7015-10-39-S2.XLSX-Complete-Unnamed_17
Genes (37): CFC1 PRSS2 CLPS CELA3B CELA2B NPC1L1 MAFA PRSS1 FEV PNLIP SYT5 SPRED3 GAD2 AMY2A PDX1 CPA1 GCG CELA3A CPB1 SST PLA2G1B CTRB2 NKX2-2 UCN3 TTR SLC30A8 IAPP G6PC2 ABCC8 REG1B C22orf42 CIROZ REG1A CELA2A SYCN RBPJL PPY

Column: 1741-7015-10-39-S2.XLSX-Complete-Unnamed_18
Genes (189): ERP27 WARS2 KDM6B PPP2R2D REG3G PML REG1B OS9 SND1 PFN4 PPY SAP130 GMNN RNASE1 RGN CTRC ADRA1D CELA3A RBPJL PSMD6 F11 CELA2A FGL1 CEL CTRL SERPINI2 PPP2R1B DLL3 AHCY PRSS2 INHA RRM1 C5 COCH PTPN18 TXNL1 IL22RA1 SPATS1 CFTR IAPP PLA2G1B ALG5 PDIA2 COX19 PRDX4 CPB1 ABCB11 P4HA2 ERRFI1 IFT27 SLC39A14 SLC30A8 PYCR1 REG3A TEX11 PBX2 RPL5 INSR KCNK16 PIDD1 GALNT2 SLC41A1 GRK2 SEL1L CCIN GP2 ERO1B ANGEL1 GNMT PNLIP CCDC198 TTR FANCD2 GRB10 SH3BP4 TMEM174 SLC30A2 SLC52A3 NOSIP GC PRSS3 CPA2 FURIN HHLA1 PSEN2 ADAD1 LRIG1 LEFTY1 HGFAC IFT46 SYCN PNLIPRP2 PRSS1 ALB THPO ABCC8 GCG SLC43A1 CRP INS LRRN2 GCAT TMEM97 ANKMY1 PRSS16 BAAT AKAP7 CPN1 SRPRB AMBP TMEM234 TSACC HABP2 MASP2 NRTN ASB17 WHR1 RBP1 UBE2R2 TPST2 CCKBR VWCE TCIRG1 CRELD2 PM20D1 TTC17 CD1E HDGFL1 UCK1 NUCB2 CUZD1 OGFOD2 IFT20 WNT6 ST6GALNAC4 SLC12A9 VKORC1 ADAM12 KLK1 MROH1 EDC3 GATM INTS1 DNASE1 ZNF22 OR1F1 IGBP1 R3HDM4 GPHA2 BNIP3 DERL3 DPM2 FRAS1 PNLIPRP1 XKR8 ANXA4 SLC38A5 GUCA1C KIRREL2 AQP8 SERPINA4 RAB18 BNIP1 CANX GGCX PACSIN2 BMP10 SHMT2 CELA2B ZNF710 FREY1 ATG2A VTCN1 RAD9A P4HB ARSL CXCR1 ITPRID2 CRYBA2 SURF1 STK33 OR52D1 PLXNA2 CPA1 SEC63 HPN NOA1 CST9L SPINK1

Column: 1741-7015-10-39-S2.XLSX-Complete-Unnamed_20
Genes (29): TMPRSS2 KLK3 TFF1 CYB561 SLC45A3 RDH11 CREB3L4 MESP1 SEMG1 NBEAL2 PDE9A PSCA FOXA1 NKX3-1 TMEM79 ACP3 STEAP2 PLPP1 FOLH1 TGM4 RAB3B MPPED2 PRKD1 KLK2 MSMB RLN1 HOXB13 PMEPA1 SPDEF

Column: 1741-7015-10-39-S2.XLSX-Complete-Unnamed_21
Genes (102): MEX3D TMSB15B PIGH VPS37C DPM3 RABL6 SERINC2 TMEM132C ABHD11 NOL6 SERINC5 FAM3B ELOVL7 EPN3 NCAPD3 NANS IRX4 ABHD2 RFPL2 DHRS7 SGSM1 SEMA4B ZNF451 FRMD4A FAM174B P3H2 PRR5 ZNF407 FAM241B CPNE4 OR51E1 RABEP2 GLI4 MZT2B TRIM68 TBC1D9B MBOAT2 LIMCH1 TMEM101 RWDD2A ZBTB20 B4GALNT4 MPC2 GPATCH4 DLK2 SGSM2 TTC39A ZNF839 TESK2 VWA1 MIMS2 CFC1B CADM4 TMC4 GLB1L2 TMEM179B CAMSAP3 SIDT1 ENDOD1 FAM133B SSH3 ZBTB10 ELAPOR1 MESP1 SCUBE2 EVA1C UTP23 ARFGEF3 FAM135A TMEM134 SLITRK6 CERS4 TMEM79 MPPED2 TMEM141 CMC2 ASTN2 CCDC74B PRR5-ARHGAP8 NBEAL2 CWH43 LRRC75B CORO2A C1orf116 SEC11C CNFN H2AC19 CLCC1 REEP3 SACK1F ERGIC1 SLC35E1 DOLPP1 PAK1IP1 SLC37A1 CUEDC1 SHROOM1 ZFTRAF1 ARHGEF37 MRPL57 VSIG2 LRCH3

Column: 1741-7015-10-39-S2.XLSX-Complete-Unnamed_22
Genes (332): ASTE1 PSPH USP49 PRKCZ TOP1MT RRBP1 S100P RAD21 NDRG2 RC3H1 PDCD4 WFIKKN2 KIF5A KCNF1 NLRP10 PI15 JUNB NCAPD2 NR3C1 HDAC2 SEZ6 MRPS15 CHAMP1 MT1A UTRN SLC27A4 GPATCH2 MRE11 NPM1 XRCC5 PA2G4 ANGPT1 TBC1D12 PPP1R13B COQ8B GATA2 SOD2 NDUFV3 PPP1CC BAG1 NR5A2 TUFM B4GALT1 CLDN3 HNRNPK ITGAX PRTN3 ZNF24 YWHAB SSB HSP90B1 HNRNPA2B1 STAP2 NPFFR2 DUS3L CD38 SLC1A5 PCLO ZNF710 EBAG9 CTSB LBP SAFB ECHS1 GOLM1 LAMP2 SMARCC2 RBL2 ARHGEF5 SIAE C10orf88 ARG2 HPSE CLDN7 TTC4 SMARCC1 GLOD4 PPP3CC BNIP3 TOMM20 BRF2 PRMT5 SOCS5 TTC23 GPLD1 NSD3 TGM4 MECP2 MTO1 TAF1 DDX1 MTA2 RPL10 B2M H3-4 LAMP1 COPS5 ZSCAN29 USP48 PCCB TARDBP DCTN2 TUBA4A ID2 DHDDS MEIS2 TRPC1 WASL WDR83 CKS1B SCRN2 HNRNPM UBQLN2 PRCC PKHD1 CDH3 ALDH4A1 COBL LIMK1 AKAP1 BLTP3B ZC3H18 S100A10 C6orf62 GFOD2 TTI2 PKP1 PDIA3 VPS28 PPP4R3B CCAR2 PCDHA3 TDRD5 UROD COL21A1 P4HB CANX SUB1 PSME3 BNIP3L ACP3 ANXA1 NSUN4 HSPD1 CDK11A YWHAG NDRG3 RET AKR1A1 N4BP1 BLZF1 CLYBL DTNBP1 C1orf116 DNAJC5 VWA5B1 PLCD1 SLC6A3 TGOLN2 SERPINB6 FLOT2 CSKMT SCAMP2 SNRNP40 TP53BP1 GPR108 TMPO ACAT2 GPKOW UBA1 C9orf78 RTCA POU5F1 NOX1 ALDH6A1 CWF19L1 PSAP DHX29 UQCRC1 ECE1 ABAT HMGB1 NME2 ALCAM CST3 ATF2 C1GALT1 STEEP1 PINK1 ESS2 NUCLEOLIN CDK9 NDE1 NBL1 ZDHHC3 GCK GPSM2 SVEP1 B3GAT1 HEXIM1 PPP1R15A HNRNPH1 HNRNPH2 POLR2F UGGT1 SMARCB1 THRAP3 ASMTL TAF10 SNW1 SERBP1 ALYREF FKBP3 ACLY PRKG1 SORD DKC1 PAWR ZWINT UGDH SNX16 PARN ATP1A1 PDS5B CANT1 SGSM2 TOM1L2 SCARB2 CD2AP NUMA1 DSG2 RPS6KL1 ARHGEF10L XYLB SPTAN1 MRPL38 CDH1 BACC1 ME2 PREB RAD50 ERICH5 RAB27B AFAP1L1 SLC45A3 RBM6 GOLGB1 TAF5 RBM8A GLO1 PSMB2 PGM3 CAMSAP2 PARK7 USP47 MRPS30 SYTL4 MED12 ADPRS LARP4 ARFGEF2 VASP PKN1 TBC1D15 RAD23B AAGAB LGALS3BP CD276 PTPRR CD151 TST SRSF6 CDKN1B PPP1R8 KLK3 ADAT1 AK8 TMEM87A ISY1 ABCC4 FGR PITRM1 CREB1 IFT56 DFFA SGSH OXSM KIFAP3 AGA KRT8 RRM2B CCDC57 BAX BAIAP2 MIF SLC25A10 SCG2 REXO2 CCDC186 PAK1 SF3A1 BCLAF1 HNRNPA1 ANXA3 RAB3B PRMT3 BBOF1 CD44 DCUN1D4 USP10 GIMAP8 FBXO7 PDIA4 IL6ST ST6GAL1 SLC16A1 RXRA CDR2 STK24 KRT9 SLC38A10 G3BP2 CMTM2 KRT5 SCAF4 ECH1 VCP LIF ZFP91 PSTPIP2 ANXA11 RPA2

Column: 1741-7015-10-39-S2.XLSX-Complete-Unnamed_23
Genes (118): TNFRSF10D ABCC4 CPNE4 LMAN1L MSMB ZNF613 MST1R TTC6 ACP3 SCGB1A1 SULT2B1 DNAH8 AMACR PDE9A PRAC1 NKX3-1 SLC39A2 PTGFR TRAPPC6B SCUBE2 RPL39 TARP TTC8 TSC22D2 OPLAH IGF1 LCAT LPAR3 S1PR5 ACTG2 DNAH5 OR51E1 AQP2 PAEP NEFH KLK2 CSTA ANO7 UPK3A PIP SLC14A1 FOLH1 AR HOXB13 SEMG2 ZNF35 SLC45A3 BMPR1B PCDHB8 TMPRSS2 CD177 NPY RDH11 WNT5B KLK3 SACK1A GRHL2 HOXA13 BICRA KLK4 MYH11 OR51E2 MARVELD2 KCNJ5 SCGB3A1 PLA2G4F FCER1A FOXA1 DOCK9 PCP4 SLC30A4 SRD5A2 TRPM8 SPMIP8 PRAC2 EPC1 SLC2A12 PSEN2 AZGP1 ITGA8 NME4 ARHGAP6 CYP24A1 FUOM C6orf141 SEMG1 STEAP1 HOXD9 ZNF554 SATB1 H4C8 TGM4 DNAJC19 ZNF552 PSCA TMEFF2 EMILIN2 RLN1 LRR1 PTGS2 TDRD6 EDC3 SLC26A7 POTEG PATE1 PCDHB13 CTSG PAGE4 XCL2 SPRR4 C1orf116 DLK2 ING2 EPHX2 KCNC2 ALOX15B TTLL3 CYP4F8

Column: 1741-7015-10-39-S2.XLSX-Complete-Unnamed_24
Genes (13): MSMB RPL41 PATE4 ACP3 PATE1 SEMG2 RLN1 KLK4 UPK3A SEMG1 PRAC2 TGM4 OR51E2

Column: 1741-7015-10-39-S2.XLSX-Complete-Unnamed_25
Genes (62): PLPP6 STEAP1 GLO1 ERGIC1 GCNT2 DMXL1 STEAP2 CREB3L4 FOXA1 GNMT SC5D RWDD2A H2BC21 NPY SEC14L2 OR51E2 SLC45A3 MAGED2 GREB1 MSMB PRAC1 AKT1 PAGE4 ZFTRAF1 TRPM8 SLC39A10 TMSB15A HOXB13 SLC2A12 ZNF350 FAM111A RAB4A ANO7 TMPRSS2 ALOX15B NKX3-1 SS18L2 ANTXR2 RLN1 ALDH1A3 ZNF827 MIA3 SMS CGNL1 UPK3A PLPP1 ABCC4 ACP3 FBXO25 PXYLP1 TXNDC16 HOXD13 PAK1IP1 RCAN3 SLC39A6 TTC8 TUT7 ATP2C1 RDH11 OR51E1 ZNF615 TRPM4
